Paper: PMC11750885
Source: Rummagene, which extracts columns of genes from supplementary tables. Genes are given as human symbols even where the study used another organism, and not in the table's order.

Column: 10142_2025_1534_MOESM1_ESM.docx-0-Gene_Name
Genes (47): DIP2B, GIPC1, JPH3, BEAN1, ATXN10, SAMD12, CACNA1A, COMP, DMD, CNBP, AR, PHOX2B, ATN1, ATXN3, PRNP, DMPK, PRDM12, PPP2R2B, FMR1, NOTCH2NLC, STARD7, GLS, EIF4A3, CBL, LRP12, YEATS2, ATXN7, NOP56, XYLT1, RAPGEF2, VWA1, RFC1, HOXD13, TCF4, ATXN2, TNRC6A, ATXN1, NIPA1, AFF2, DAB1, FGF14, CSTB, FXN, TBP, MARCHF6, PABPN1, HTT
